Gene lists read by software from the paper's tables and supplementary files (Rummagene). Names were converted to human gene symbols, whatever the organism studied; row order is not kept.

Genes (6): GPANK1 TG C6orf47 PRB3 BAG6 CLIC1
Column: antioxidants-12-00325.nxml--Groups
Caption: **Table 8**  The effects of FS and FSS extracts on antioxidant biomarkers in kidney tissue of CCl4-induced nephrotoxicity and oxidative stress in rats (mean ± SE), n = 4GSH (µg g−1)G1G2G3G4G5G6

Genes (5): CLIC1 BAG6 C6orf47 PRB3 GPANK1
Column: antioxidants-12-00325.nxml--Group
Caption: **Table 8**  The effects of FS and FSS extracts on antioxidant biomarkers in kidney tissue of CCl4-induced nephrotoxicity and oxidative stress in rats (mean ± SE), n = 4GSH (µg g−1)G1G2G3G4G5G6

Paper: PMC9952328
